Paper: PMC4253438
Gene lists read by software from the paper's tables and supplementary files (Rummagene). Names were converted to human gene symbols, whatever the organism studied; row order is not kept.

Column: oncotarget-05-9335.nxml--Gene
Caption: with enzalutamide or abiraterone in vitro. Of these 96 genes, 3 were up-regulated and **1**  Modulation of apoptosis genes in LNCaP treated with enzalutamide or abirateroneCASP1CD27HRKCASP8CASP5TNFSF8TNFRSF25 (DR3)DAPK1NAIP
Genes (8): CASP1, CASP5, CASP8, CD27, DAPK1, HRK, NAIP, TNFSF8
